Paper: PMC9275415
Gene lists read by software from the paper's tables and supplementary files (Rummagene). Names were converted to human gene symbols, whatever the organism studied; row order is not kept.

Column: mmc4.xlsx-known_NRXN_ligands-Table_S3_iBAQ_values_for_known_Neurexin_ligands_detected_in_co-immunoprecipitations_from_mouse_hippocampal_tissue
Caption: test with Benjamini, Krieger, and Yekutieli correction. See Table S2 for NRXN immunoprecipitates, and **Table S3**  Table S3. List of known NRXN binding partners recovered in NRXN1 and NRXN3 immunoprecipitates, related to Figure 4iBAQ values of protein abundance for a hand-curated list of known extracellular Neurexin ligands and their detection in anti-HA immunoprecipitates from hippocampal tissue lysates of wild-type and NRXN3 AS5HA/HA mice or detection in anti-NRXN1 and control IgG immunoprecipitates from hippocampal tissue lysates of wild-type mice, respectively
Genes (39): ADGRL1, ADGRL2, ADGRL3, C1QL1, C1QL2, C1QL3, C1QL4, CA10, CA11, CBLN1, CBLN2, CBLN3, CBLN4, CLSTN1, CLSTN2, CLSTN3, DAG1, LRRTM1, LRRTM2, LRRTM3, LRRTM4, NLGN1, NLGN2, NLGN3, NLGN4X, NRXN1, NRXN2, NRXN3, NXPH1, NXPH2, NXPH3, NXPH4, PTPRD, PTPRS, TAFA1, TAFA2, TAFA3, TAFA4, TAFA5
